Paper: PMC6005650
Gene lists read by software from the paper's tables and supplementary files (Rummagene). Names were converted to human gene symbols, whatever the organism studied; row order is not kept.

Column: v1.xml-Table_1-Symbol
Genes (6): SRC MAP3K1 IGF2R FGFR4 MAP2K1 IGF1R
